Gene lists read by software from the paper's tables and supplementary files (Rummagene). Names were converted to human gene symbols, whatever the organism studied; row order is not kept.

Genes (7): ABCG2, ADAMTS20, CSN1S1, DGAT1, NCAM2, PDE9A, PLD2
Column: ijms-26-00893.nxml-Table_2-Gene

Paper: PMC11817167
